Paper: PMC6590621
Source: Rummagene, which extracts columns of genes from supplementary tables. Genes are given as human symbols even where the study used another organism, and not in the table's order.

Column: OMCL2019-7976382.nxml--Gene_name
Caption: transcripts. High LDL-treated cells displayed an increase in the expression of these mitochondrial transcripts (**Table 3**)  Differential gene expression of mitochondrial transcripts after high LDL treatment. Comparison of the expression of mitochondrial protein coding genes and ribosomal RNAs between untreated cells and cells treated with high LDL. The L2FC (log 2-fold change) states the average difference in gene expression between both treatments. Positive L2FC values denote upregulation by high LDL; negative values denote downregulation. A Wald test from DESeq2 was used to calculate the significance of the change in the expression. The adjusted p values take the number of tested genes into accountMT-RNR1MT-RNR2MT-ND6MT-ND1MT-ND4MT-ND3MT-CO1MT-CO2MT-ATP6MT-CYBMT-ND2MT-CO3MT-ND4LMT-ND5MT-ATP8
Genes (13): MT-ATP6, MT-ATP8, MT-CO1, MT-CO2, MT-CO3, MT-CYB, MT-ND1, MT-ND2, MT-ND3, MT-ND4, MT-ND4L, MT-ND5, MT-ND6
